Paper: PMC12226536
Source: Rummagene, which extracts columns of genes from supplementary tables. Genes are given as human symbols even where the study used another organism, and not in the table's order.

Column: Supplementaryfile1.xlsx-Sheet1-swiss
Genes (17): PNP, CA2, CA7, ADORA2A, AKR1C3, TYR, CA4, CA9, CA3, CA5A, ADK, ADA, CA1, CA6, CA14, CA12, ADORA3

Column: Supplementaryfile1.xlsx-Sheet1-super-pred
Genes (100): LDHB, METAP2, CAPN1, CDK2, NR3C2, SLC1A2, HDAC5, TRIM24, CNR2, HSP90AA1, KDM4A, FPR2, SCN4A, PRKCD, FFAR4, OPRM1, TOP2A, TLR8, GRIA2, MME, GLRA1, STING1, PRMT1, AOC3, HTR2A, TACR1, KLF5, ITGB1, APP, CYSLTR2, MDM4, SCD, PRKACA, NFKB1, PLAU, NTRK3, C5AR1, NR1I2, MTOR, PIK3R1, CLK4, S1PR4, PIN1, IL23R, TYRO3, QRFPR, CHRM2, TTR, KLK1, ADK, HDAC10, ADORA1, GRK5, FCGRT, GRB2, CHRM1, NTSR2, CHRM4, VDR, S1PR5, SLC1A1, PDE3A, SLC6A5, GPR17, FPR1, PDGFRB, TDP1, SCN3A, RXFP1, NFE2L2, RORB, FPR3, KDM1A, APEX1, ABCC1, TLR4, ITK, SCN2A, CTSD, SLC40A1, DUSP3, THRA, GPR6, CHRM5, CHUK, CBX4, GPBAR1, TFPI, RPS6KA3, ESR2, F13A1, BLM, GSTP1, ERAP1, CXCR4, CTSS, DPP9, PSMB1, HPRT1, GCK

Column: Supplementaryfile1.xlsx-Sheet1-sea
Genes (40): VEGFA, FGF2, LGALS9, SLC5A4, CDA, FGF1, LGALS1, LGALS3, CA12, ALDH1B1, IGF2R, B4GALT1, CA2, SLC5A11, MGMT, CA14, P2RY14, AMY2A, IL6, ALDH1A2, LGALS4, CA1, ADA, TOP1, PDCD4, SLC5A2, ERAP1, TYR, CA9, HPSE, SLC5A1, P4HB, SLC29A1, HRAS, NMUR2, LGALS8, IL2, YARS1, ADK, SLC28A3

Column: Supplementaryfile2.xlsx-Sheet_1-ID
Genes (545): VGLL4, KCNE4, PLXDC2, ADAMTS9, PTGFRN, RAB31, ADAMTSL3, CXCL16, S100A8, VNN2, CAVIN2, SERTAD1, AP2M1, MARCKS, DNAJB11, BGN, ACSS3, RNASE6, FAM114A1, WIPI1, SMC1A, FCGR2A, VMP1, PLAU, PDXK, NRBF2, ITGB2, TPM2, MANF, CEMIP2, CCDC117, TENT5C, CERCAM, AIFM2, SPARC, SGK1, ZNF469, ELF1, P4HA2, TIMP1, SRPX, HCLS1, DTD2, GPRC5A, ZNRF3, NEGR1, KLHL6, MICAL1, CREBZF, TNFRSF11B, SYAP1, CALU, ATP10A, ADAM9, NLRP3, PRAF2, COMP, TRMT13, SLC2A3, TMEM45A, ACTA2, ZMAT3, DLG4, FOXF1, LOX, AR, MAGED1, LOXL2, ASPN, SOD2, TLR2, PPIC, SFRP4, VSIG4, PCDH18, SZRD1, DDAH1, CALM3, LBH, ARHGAP28, HSPA5, ZNF423, STIM2, FBXO4, KDM5B, LGALS3, MAP2, NBL1, SERPINH1, APLNR, C2, C12orf57, LVRN, HLA-DRA, LCP1, GADD45A, CALD1, ASPNAT, PDLIM4, LAMB2, C1QB, PTPRC, PCDH7, FAM13A, ARPC5, C15orf40, CDH11, EGR2, PAPSS1, GADD45B, EBF3, SRGN, FAP, CCL2, ID2, MYL9, ZNF91, SRPRB, LCP2, PCK1, RRBP1, DAPK2, ABCA5, COL11A1, IGFBP4, MTARC2, PPP1R3E, ECRG4, EIF4E3, NTRK2, CTSS, ISG20, LUM, ECHDC2, SERPINE1, IL6, HLA-DRB1, VCAN, AKAP13, CST7, CD14, FLNA, GHR, PDZD2, TMEM135, ADH1B, CYBB, CD74, SCG2, C5orf46, CDC123, MAP3K7, CDH2, LIFR, CRISPLD2, KLHL31, MYO10, ZC3H12A, TBX3, ARF1, PRPS2, RARRES2, FXYD5, GK, ANKRD29, CTR9, CREM, ITPRIP, THY1, RCAN1, PTPDC1, C3AR1, OXCT1, EIF4G1, TBC1D1, GPRASP1, GNAI1, CHI3L1, NTN4, ALDH1L2, PDIA5, VDR, AQP7, CD44, REL, LMO3, ATPAF1, CCN4, CHID1, MTX3, BCAT1, PIM1, POLR2J, MYC, SLC20A1, KDELR3, SCO2, ISM1, ZNF329, ALDH1A1, OLFML3, PKM, SERPINA1, FCGR3B, MT2A, GASK1B, ALCAM, VCAM1, INPP5D, IFIT5, LAPTM5, SPON1, SLC1A4, MLF1, CEBPD, DKC1, MOXD1, LHFPL6, FILIP1L, ARMCX1, GBP1, CPZ, DCAF16, HP, MPZL1, DEPTOR, S100A9, HACD2, SIK2, ECM2, MCAM, LRRC69, EDIL3, GNAI3, MMP19, HEXA, ADH1C, SAP30, ARHGEF9, GALNT5, PCOLCE2, LAIR1, PCOLCE, KAT2B, RAB27A, IER3, TDRD6, CNN3, PEX11A, EZR, PLA2G4A, IL17RD, IER2, GPX8, CKAP5, NAMPT, BASP1, HAVCR2, MTARC1, CYP1B1, PIK3AP1, P4HB, AK9, PPP1R14B, ITLN1, JAML, FMO3, EBF1, MAP1LC3C, GALNT10, GALNT16, CFHR2, CREB3L1, LMO7, CEBPB, RFXAP, MRI1, MYH9, NNAT, RASSF2, GSDMB, NTM, THBS1, ADAM12, ALOX5, SKIL, CMIP, ALOX5AP, OSTC, RGMA, VSNL1, CSN1S1, HIF1A, CLEC11A, ADAMTS5, CTSZ, TMED3, DGKA, GPAM, CXCR4, LEPR, ABL2, ADAMTS2, LILRB2, TAGLN, ITGA4, CCN2, KANK1, TAP2, ALDH3A2, XRCC1, RBP4, GAL3ST4, EDEM1, CDO1, PTPN2, CALB2, CEMIP, BCLAF1, ENTPD1, CD163, COL5A1, PDLIM3, CISD1, DNAJC1, DDX27, RIN3, HARS1, CSAD, NFYB, SPRY4, RUNX1, PLOD1, ARHGAP9, FBLIM1, COL5A2, HLA-DMB, MYO1D, ODF2, HOXA7, COL8A1, RGS1, PSD3, COL10A1, FCGR1A, SLAMF8, RANBP1, SLC12A8, ROR1, PPP1R1B, SMAP2, CFH, CXCR2, NDRG2, USP33, FBXO32, ADRB1, EMILIN2, KCNIP2, PDPN, MYDGF, MAPK1, THBS2, VEGFD, STX4, TGFBR3, MID1, MYOC, TFPI2, TAPBP, FHL1, CDKN1A, NAA10, JOSD1, ACTG2, LILRB1, GPR183, NME7, SH3PXD2B, NPY1R, AIF1, MAL2, SULF2, ARID5B, POSTN, PHLDA1, TCEAL9, HSPA6, HSPH1, MPP1, CHD4, KIAA1217, ABCA8, FCGR2C, EVL, MMP2, POF1B, CHPF, MAMDC2, THBS3, P4HA1, FKBP11, TMX1, SRGAP1, NCF2, KMT5A, PPIB, JUNB, ARHGDIB, RNF217, PNMA2, CTHRC1, C1QTNF7, FN1, SLC4A7, CRABP2, PDIA3, GLG1, HOXA9, DNM2, KMT5B, SLC16A3, RPRML, FYB1, P2RY14, H4C11, ETV6, C1orf162, CXCL2, ARMH4, PRRC1, GALNT1, COL1A2, TNFRSF12A, BRD2, LRRFIP1, PCCA, TPM1, UXT, PRKD1, NF2, FKBP10, MSR1, CDKN2B, DOCK10, EHD3, ITGA7, SFT2D2, OLFML2B, MXRA5, MC1R, NRK, INHBA, DCBLD2, LANCL1, TNMD, MLEC, C1QTNF3, ZNF83, CMTM6, CNN1, DUSP1, TAOK3, PDK1, CILP2, SNAI2, IVNS1ABP, ABLIM2, PELI1, LIN7A, MICAL2, IFI30, SCARA5, KLHL18, ENTPD3, TNFRSF4, ACACB, ATP1A1, SSR2, TLCD4, C1orf115, DESI1, PTPRJ, NRBP2, NFATC2, GATA2, SRA1, TTPAL, SERPINE2, LYZ, CEP126, ABCG1, CCN1, CD200, ZNF302, MLLT11, PNP, RTN1, MFAP2, ADAM19, IFIT3, ADORA3, BEX1, COTL1, ZNF331, ICAM1, FNDC1, COL3A1, CD53, SLC31A1, HLA-DPA1, LILRB3, NNMT, CKAP4, FAM149A, ENG, GJB2, PI16, CDC42SE1, SMCO4, SLCO2B1, PRSS23, PLAUR, PTPN6, SLC16A7, EIF4A1, ARPC4, ARHGAP30, ADAMTS1, FPR1, CCM2L, ACTR2, ARRB2, CHMP4B, TPM4, JMJD6, SULF1, MAZ, FCGBP, SCN9A, HLA-DPB1, RCN3, GPSM2, MNDA, TUT7
